Gene lists read by software from the paper's tables and supplementary files (Rummagene). Names were converted to human gene symbols, whatever the organism studied; row order is not kept.

Genes (15): RAG2, WAS, UNC13D, IL2RG, NCF1, SH2D1A, DCLRE1C, ADA, CYBB, RAG1, FOXP3, PRF1, ADA2, ITGB2, BTK
Column: EMS212259.nxml-Table_1-Target_gene

Genes (17): BTK, CD3D, NCF1, IL2RG, ELANE, RAG1, IL7R, STING1, RAG2, UNC13D, MAGT1, CD40LG, WAS, FOXP3, CTLA4, SH2D1A, CYBB
Column: EMS212259.nxml-Table_3-Gene

Paper: PMC7618722
